Paper: PMC5374631
Source: Rummagene, which extracts columns of genes from supplementary tables. Genes are given as human symbols even where the study used another organism, and not in the table's order.

Column: 12918_2017_386_MOESM4_ESM.xlsx-1_1_train-positive; 12918_2017_386_MOESM4_ESM.xlsx-1_2_train-positive
Caption: datasets, we first executed CD-HIT-EST [17] on each of the six datasets (1:1, 1:2, 1:**4**)  6 training datasets with different ratios of positive to negative instances. 6 training datasets with different ratios of positive to negative instances (called 1:1, 1:2, 1:4, 1:6, 1:8 and 1:10 training datasets). (XLSX 3553 kb)
Genes (9): AGO2, EWSR1, LIN28B, AGO1, FUS, IGF2BP2, LIN28A, FXR2, FXR1

Column: 12918_2017_386_MOESM4_ESM.xlsx-1_4_train-positive
Genes (12): LIN28A, EWSR1, TARDBP, TAF15, FXR2, AGO1, QKI, IGF2BP2, FUS, LIN28B, FXR1, AGO2

Column: 12918_2017_386_MOESM4_ESM.xlsx-1_6_train-positive; 12918_2017_386_MOESM4_ESM.xlsx-1_8_train-positive; 12918_2017_386_MOESM4_ESM.xlsx-1_10_train-positive; 12918_2017_386_MOESM3_ESM.xlsx-Sheet1-Protein_name; 12918_2017_Article_386.nxml--Unnamed_0
Genes (14): IGF2BP2, ZC3H7B, TARDBP, FXR1, AGO1, QKI, TAF15, FXR2, FUS, AGO2, YTHDF2, EWSR1, LIN28B, LIN28A

Column: 12918_2017_386_MOESM10_ESM.docx-0-RBP
Caption: performance for some RBPs but obtained a high performance for some RBPs (Additional file **10**)  Results of testing our model for new RBPs. Results of testing our model on predicting RBP binding regions in RNA for new RBPs. (DOCX 18 kb)
Genes (9): AGO3, HNRNPD, CPSF3, CPSF4, ELAVL1, CPSF2, IGF2BP3, MOV10, IGF2BP1

Column: 12918_2017_386_MOESM5_ESM.xlsx-1_1_test-positive; 12918_2017_386_MOESM5_ESM.xlsx-1_2_test-positive; 12918_2017_386_MOESM5_ESM.xlsx-1_4_test-positive; 12918_2017_386_MOESM5_ESM.xlsx-1_6_test-positive; 12918_2017_386_MOESM5_ESM.xlsx-1_8_test-positive; and 1 more
Caption: similarity of 80% or higher. After removing similar sequences, 4372 sequences out of the **5**  6 test datasets with different ratios of positive to negative instances. 6 test datasets with different ratios of positive to negative instances (called 1:1, 1:2, 1:4, 1:6, 1:8 and 1:10 test datasets). (XLSX 1208 kb)
Genes (6): YTHDF2, QKI, TAF15, TARDBP, LIN28B, ZC3H7B
